Paper: PMC7297792
Source: Rummagene, which extracts columns of genes from supplementary tables. Genes are given as human symbols even where the study used another organism, and not in the table's order.

Column: ECE3-10-4595.nxml--Unnamed_0
Caption: America and 0.0566 [range of 0.018 to 0.12] for Europe; see Tables A3 & **A4**  Pairwise Fst values for European ragweed populationsPGLHHKHRHJHBHCHSSZ
Genes (5): TCN1 MAP3K14 HR JUP PLOD1
